Paper: PMC13664858
Gene lists read by software from the paper's tables and supplementary files (Rummagene). Names were converted to human gene symbols, whatever the organism studied; row order is not kept.

Column: v1.xml-Table_2-Tier_1_Gene
Genes (10): PREX2 NF1 KMT2D PTPRT LRP1B TRRAP PDE4DIP KMT2C RNF213 TP53
